Source: Rummagene, which extracts columns of genes from supplementary tables. Genes are given as human symbols even where the study used another organism, and not in the table's order.

Genes (2045): AADAC, AARD, AARS2, AARSD1, AASDH, ABCA3, ABCB7, ABCB8, ABCC4, ABCC9, ABHD17C, ABHD3, ABHD4, ABHD8, ABL1, ABL2, ABRAXAS2, ACADL, ACADSB, ACAP1, ACBD3, ACO1, ACOXL, ACP5, ACP6, ACSF2, ACSL1, ACSS1, ACTR1B, ACTR3C, ACVR2A, ADAMTS9, ADAP1, ADD3, ADGRE5, ADGRF5, ADGRV1, ADHFE1, ADISSP, ADK, ADO, ADSS2, AEBP2, AFF3, AFF4, AFG2A, AGAP1, AGAP3, AGBL1, AGO4, AHCTF1, AHCYL1, AIDA, AIP, AK1, AK3, AKAP1, AKAP11, AKAP13, AKAP7, AKAP8, AKAP8L, AKT1S1, ALAD, ALDH1A1, ALDH5A1, ALDH6A1, ALDH9A1, ALG6, ALS2, AMMECR1L, AMN, AMOTL2, AMPD2, ANK3, ANKAR, ANKFY1, ANKH, ANKHD1, ANKRD40, ANKRD44, ANKRD49, ANKRD50, ANKRD6, ANKS6, ANO9, ANTXR2, AP1G1, AP3B1, AP3S2, AP5Z1, APLP2, APOE, APPBP2, AQP4, AQP5, AQR, ARFGEF1, ARGLU1, ARHGAP30, ARHGAP31, ARHGAP32, ARHGAP35, ARHGAP5, ARHGAP8, ARHGEF1, ARHGEF12, ARHGEF17, ARHGEF2, ARHGEF3, ARHGEF38, ARHGEF7, ARHGEF9, ARID1A, ARID1B, ARID2, ARID3A, ARID4A, ARK2N, ARL5A, ARL6IP1, ARL8B, ARMC1, ARMC2, ARMC5, ARMCX2, ARMCX4, ARNT2, ARPC1A, ARRB2, ARRDC2, ASAH1, ASB3, ASCC2, ASF1A, ASH1L, ATAD3B, ATG12, ATG2B, ATG4D, ATL2, ATMIN, ATOSA, ATP11A, ATP13A4, ATP1A1, ATP1B1, ATP2C1, ATP5F1E, ATP5MC2, ATP5ME, ATP5PF, ATP6V0A1, ATP6V1A, ATP6V1C2, ATP6V1E2, ATP7A, ATP8A1, ATPAF1, ATPSCKMT, ATXN1, ATXN7, AUTS2, AVIL, B3GAT2, BABAM1, BAZ2A, BBIP1, BBS2, BCKDHB, BCLAF3, BCORL1, BET1L, BEX3, BIRC6, BIVM, BKGD, BLOC1S6, BLTP1, BLTP3A, BMAL1, BMI1, BMP1, BMP2, BMP3, BMPR2, BNC2, BNIP3, BNIP3L, BNIPL, BOD1L1, BOK, BOLA3, BPTF, BRWD1, BTAF1, BTBD2, BTC, BTG1, BTG2, BTN3A1, BTN3A2, BTN3A3, BTRC, BUD13, C11orf96, C12orf76, C14orf132, C15orf61, C16orf89, C19orf53, C19orf81, C1RL, C1S, C1orf116, C1orf21, C1orf210, C2CD5, C2orf68, C2orf76, C4orf33, C5, C5orf15, C5orf63, CACHD1, CACNA2D2, CACNB1, CACNB4, CACUL1, CADPS2, CALCOCO1, CAMK2D, CAMKK2, CAMSAP2, CAMSAP3, CANX, CARD8, CARNMT1, CASK, CASP8, CASZ1, CAT, CAV1, CAVIN2, CBFA2T2, CBR1, CBR4, CCDC12, CCDC120, CCDC14, CCDC186, CCDC57, CCDC59, CCDC69, CCDC88C, CCDC92, CCNI, CCNJL, CCNK, CCNT2, CCPG1, CCSER2, CD276, CD302, CD44, CD74, CD81, CDAN1, CDC40, CDC42EP3, CDC50B, CDK12, CDK19, CDK2, CDKN1B, CDS1, CEACAM5, CEACAM6, CEBPD, CEBPZOS, CECR2, CELF2, CENPB, CENPX, CEP250, CEP70, CEP76, CEPT1, CFAP97, CFI, CFTR, CGNL1, CHCHD5, CHD1, CHD2, CHD3, CHD4, CHD8, CHDH, CHIA, CHMP3, CHMP4B, CHPT1, CHST10, CHST11, CHURC1, CIAO2A, CIC, CILK1, CISD2, CISH, CIT, CITED2, CKS2, CLASRP, CLCC1, CLCN3, CLDN18, CLEC11A, CLIC3, CLIC5, CLIC6, CLINT1, CLN5, CLN6, CLOCK, CMBL, CMTM8, CNOT1, CNOT11, CNOT6, CNOT6L, CNST, CNTLN, CNTROB, COBLL1, COG3, COG7, COIL, COL27A1, COL9A2, COLEC12, COMMD1, COMMD2, COMMD6, COPB1, COPS2, COPS9, COQ10B, COQ8A, COX11, COX14, COX16, COX18, COX19, COX6A1, COX6B1, COX6C, COX7C, COX8A, COXFA4, CPAMD8, CPM, CPNE1, CPNE3, CREB3L1, CREB3L2, CREBBP, CREBL2, CREBZF, CRLF3, CRNKL1, CRTAC1, CSAD, CSDE1, CSF3R, CSK, CSNK1G1, CSNK1G3, CST3, CSTF2T, CTBP1, CTDSP1, CTDSPL, CTDSPL2, CTNNBIP1, CTPS2, CTR9, CTSE, CUEDC1, CUL2, CXCL17, CYB5A, CYB5R4, CYB5R5, CYBRD1, CYP11A1, CYP2B6, CYP2J2, CYP4Z1, CYRIA, DAG1, DAGLB, DAPK1, DAPK2, DARS2, DBR1, DBT, DCAF1, DCAF16, DCAF8, DCBLD1, DCBLD2, DCLRE1C, DCPH1, DCTN4, DCTN5, DDAH1, DDI2, DDX1, DDX10, DDX18, DDX19A, DDX20, DDX31, DDX3Y, DDX50, DDX54, DELE1, DENND1B, DENND5A, DESI2, DGCR2, DGKD, DGKZ, DHDH, DHTKD1, DHX32, DHX34, DHX36, DIDO1, DIP2B, DIP2C, DIS3, DIS3L, DLC1, DLG1, DMTF1, DMTN, DNAH17, DNAJB12, DNAJC21, DNAJC24, DNM2, DNMBP, DOCK11, DOCK6, DOCK8, DOCK9, DOK4, DOP1B, DPF2, DPM3, DPP4, DPP8, DPP9, DPY19L4, DPYD, DPYSL2, DRAM1, DROSHA, DTX4, DUOX1, DUOXA1, DUS1L, DUS2, DUSP6, DVL1, DVL2, DVL3, DYRK1A, E2F1, EAF1, EBAG9, EBPL, ECHDC1, EDC3, EDEM1, EDF1, EDIL3, EEA1, EEF2, EFCAB14, EFNB2, EFR3B, EFS, EIF2AK1, EIF2AK2, EIF4E3, EIF4EBP2, EIF4ENIF1, EIF5AL1, ELAPOR1, ELK4, ELOA, EMC10, EMILIN2, ENDOD1, ENDOV, ENOSF1, ENPP4, ENTPD3, EP300, EPB41L1, EPB41L4B, EPB41L5, EPC1, EPHB4, EPM2AIP1, EPS8, ERAP2, ERBB2, ERBB3, ERBB4, ERBIN, ERCC2, ERCC3, ERCC6L2, ERLEC1, ERP27, ERV3-1, ESCO1, ESRP1, ESRP2, ESYT2, ESYT3, ETAA1, ETV5, EVPL, EXOC1, EXOC5, EXOC7, EXOC8, EXPH5, EXT1, EXT2, EXTL3, EZH1, F11R, FABP5, FADS2, FAM110A, FAM111A, FAM117B, FAM120A, FAM13A, FAM162A, FAM184A, FAM199X, FAM20A, FAM220A, FAM234A, FAM76A, FAM89B, FAM8A1, FANCD2, FAR1, FARP1, FASN, FBF1, FBP1, FBRSL1, FBXL3, FBXL4, FBXL5, FBXO21, FBXO28, FBXO33, FBXO38, FBXO48, FBXW4, FCGR2A, FCHSD2, FCSK, FEM1A, FEM1B, FER1L6, FERRY3, FGFR3, FGFRL1, FHDC1, FHIP1A, FHIP2A, FHIT, FILIP1L, FIZ1, FKRP, FLRT3, FLYWCH1, FMR1, FNDC3A, FNDC3B, FNIP2, FOXA2, FOXP4, FRA10AC1, FREM2, FRK, FRMD4B, FRS2, FUBP3, FUS, FXR1, FXR2, FXYD5, FZD5, G2E3, GAB1, GAB2, GAK, GALNT10, GALNT11, GALNT12, GAN, GAPVD1, GAREM1, GARRE1, GATA6, GATAD1, GATAD2A, GATB, GCC2, GDE1, GDF7, GDPD1, GGCT, GIGYF2, GIT2, GK5, GKN2, GLCCI1, GLI4, GLS, GMCL1, GMEB2, GNAQ, GNPTAB, GOLGA1, GOLGA5, GOLIM4, GOLPH3, GOLPH3L, GOPC, GORASP1, GPALPP1, GPAT3, GPATCH8, GPBP1L1, GPC4, GPD1L, GPHN, GPLD1, GPM6A, GPM6B, GPR160, GPRC5C, GPSM2, GPX7, GRAMD2A, GRHL1, GRIPAP1, GRK6, GSAP, GSE1, GSPT1, GSPT2, GSTA4, GSTM1, GSTT1, GTF2A1, GTF2H5, GTF2I, GTF2IRD2, GTF3C2, GTF3C3, GTF3C4, GXYLT2, H1-0, H1-10, H1-2, H1-4, H4C3, H4C9, HACD2, HARS2, HCFC1, HDAC8, HEATR5A, HEATR5B, HEATR6, HECTD4, HECW2, HELQ, HEMK1, HERC1, HERC2, HERC3, HERC4, HIC2, HIP1, HIRA, HIRIP3, HK2, HLA-A, HLA-DRA, HLA-F, HLCS, HLF, HMGB1, HMGCS2, HMGN3, HNF1B, HNRNPA3, HNRNPH2, HNRNPUL1, HNRNPUL2, HOMER2, HOOK3, HOPX, HPGD, HPN, HPS4, HSD17B11, HSD17B13, HSD17B4, HSD17B6, HSDL2, HTT, ICMT, IDE, IDH1, IDI1, IER3IP1, IFIT5, IFITM2, IFT57, IFT80, IGF1R, IGF2R, IKBKB, IL17RA, IL17RE, IL20RA, IL6R, IL6ST, IMPA2, IMPACT, INAFM2, ING4, INPP4A, INPP5B, INTS14, INTS15, INTU, IPO13, IPO7, IPO8, IQCN, IQGAP1, IRAK1, IREB2, IRF2BP1, IRF2BP2, IRX2, IRX3, ITFG2, ITGA3, ITGA9, ITGB6, ITM2C, ITPKB, ITPR1, ITPR2, ITPRID2, JADE2, JAK1, JARID2, JMY, JPH1, JRKL, JUND, KANTR, KAT2A, KAT6A, KCNJ15, KCNK5, KCNS3, KCTD2, KDM1B, KDM2A, KDM3B, KDM4A, KDM5B, KDM5C, KGD4, KIAA0319L, KIAA0408, KIAA0513, KIAA1191, KIAA1671, KIDINS220, KIF1C, KIFC3, KL, KLC2, KLF15, KLF7, KLF9, KLHDC2, KLHDC8B, KLHL20, KLHL24, KLHL27, KLHL8, KMT2B, KMT2C, KMT2D, KPNA4, KRABD5, KRIT1, KRTCAP2, KTN1, L3MBTL1, LACTB2, LAMB2, LAMP1, LAMP3, LAMTOR5, LANCL1, LANCL3, LARP4B, LBR, LDB1, LDHD, LEKR1, LEPROT, LGALSL, LHFPL2, LHFPL6, LIFR, LIMCH1, LIMD1, LIMK1, LIPH, LMAN2L, LMBR1L, LMBRD2, LMO3, LMO7, LMTK1, LNPEP, LONP1, LONP2, LPCAT2, LPIN2, LPP, LRATD2, LRIG1, LRIG2, LRP2, LRP2BP, LRPPRC, LRRC36, LRRC58, LRRC75B, LRRC8B, LRRCC1, LRRK2, LRSAM1, LSM14A, LSM3, LTA4H, LUC7L2, LZTS2, LZTS3, MACC1, MACROD1, MACROD2, MAFB, MAGI2, MAGI3, MAGOH, MAGT1, MAL2, MALL, MAN1A1, MAN2C1, MANBA, MAOA, MAP2K5, MAP3K13, MAP3K2, MAP3K20, MAP3K21, MAP3K4, MAP3K6, MAP4K3, MAP4K4, MAP9, MAPK3, MAPK8, MAPK9, MAPKAP1, MAPKAPK2, MARCHF7, MARCHF9, MARK4, MAU2, MBD5, MBIP, MBNL1, MBNL3, MBTD1, MBTPS1, MCCC1, MCEE, MCFD2, MCM9, MCTP2, MDM2, MDM4, ME1, ME2, MECOM, MED1, MED13L, MED16, MED17, MED20, MED25, MED26, MED31, MED6, MEF2C, MEGF6, MEGF8, MEGF9, MEMO1, MESP1, MET, METAP1, METAP2, METTL16, METTL26, MFSD11, MFSD8, MGRN1, MGST1, MICALL1, MID1, MID1IP1, MIER2, MIGA1, MINDY3, MIS12, MIS18BP1, MIX23, MKLN1, MKNK2, MLPH, MLX, MLYCD, MMP15, MMS19, MOB1B, MOB4, MON2, MPHOSPH8, MRC2, MREG, MRPL14, MRPL23, MRPL54, MRPL57, MRPS11, MRPS14, MRPS25, MSLN, MSN, MT-ATP8, MT-ND3, MT-ND4L, MT-ND6, MTAP, MTARC1, MTERF2, MTF2, MTHFR, MTLN, MTR, MTRFR, MTURN, MTUS1, MTX3, MUC1, MVB12B, MVK, MVP, MXRA8, MYBBP1A, MYH14, MYLIP, MYNN, MYO5C, MYO9A, MZF1, MZT1, MZT2B, N4BP2L2, NAA38, NAA80, NAB2, NACA, NAF1, NAPG, NBEAL1, NBR1, NCAPD2, NCK2, NCKAP1, NCKAP5L, NCOA1, NCOA2, NCOR2, NDC1, NDUFA1, NDUFA2, NDUFA3, NDUFB1, NDUFB4, NDUFB8, NECAB3, NECAP1, NEDD4L, NF1, NFAT5, NFATC2IP, NFATC3, NFIA, NFKBIZ, NHSL1, NIBAN1, NIBAN2, NINJ1, NINJ2, NINL, NIPBL, NKX2-1, NLRX1, NMB, NNT, NOD1, NOL4L, NOTCH2, NPAT, NPC2, NPNT, NR1H3, NR2C2, NR2F6, NR4A3, NRAS, NRDE2, NREP, NRF1, NRGN, NRP2, NSD1, NSMF, NSRP1, NSUN4, NSUN6, NT5C3A, NT5DC2, NT5E, NTHL1, NTN4, NUCKS1, NUCLEOLIN, NUDT16, NUDT7, NUMA1, NUP107, NUP205, NUP88, NUS1, NVL, NYNRIN, OBSCN, OCLN, OGT, OPHN1, ORAI3, ORC4, ORMDL3, OSBP, OSBPL11, OSBPL7, OSBPL9, OSGEPL1, OST4, OXLD1, OXNAD1, PABIR1, PABPC4, PAFAH1B3, PAFAH2, PAK6, PALM3, PALS1, PAN3, PARD3, PARM1, PAWR, PAXBP1, PBX1, PBX4, PBXIP1, PCBD1, PCDH1, PCDH9, PCED1A, PCNX4, PCSK7, PDCL, PDE1A, PDE4A, PDE4D, PDE5A, PDE7A, PDIA5, PDPK1, PDS5A, PDS5B, PEBP1, PEBP4, PER1, PET100, PET117, PEX19, PEX26, PEX5, PFAS, PFKFB3, PGAP3, PGC, PGPEP1, PHACTR1, PHACTR2, PHC3, PHF14, PHF3, PHF7, PHIP, PHKB, PHLDA3, PHYHD1, PI4KA, PIAS1, PID1, PIGA, PIGG, PIGN, PIGQ, PIGR, PIK3C2A, PIK3C3, PIK3CB, PIK3R1, PIKFYVE, PIN4, PIP5K1B, PIP5K1C, PIP5KL1, PITPNM2, PITPNM3, PKN2, PLA2G12B, PLA2G4F, PLAAT4, PLAG1, PLAGL1, PLBD2, PLCD1, PLCL1, PLD3, PLEKHA3, PLEKHA4, PLEKHG2, PLEKHM2, PLEKHM3, PLIN5, PLS1, PLS3, PLXNA2, PMF1, PMM1, PMS1, PNISR, PNKD, PNMA2, PNPO, PNRC2, POFUT4, POGK, POLA1, POLH, POLL, POLR1A, POLR2C, POLR2F, POLR2I, POLR2J2, POLR2L, POLR3A, POLR3H, PON3, POU2F3, PPARD, PPDPF, PPL, PPM1A, PPP1CC, PPP1R12B, PPP1R13B, PPP1R1B, PPP1R1C, PPP1R21, PPP1R26, PPP1R35, PPP1R37, PPP1R9A, PPP2R3A, PPP2R3C, PPP2R5A, PPP3CA, PPP3R1, PPP4R3A, PPP4R3B, PRDM11, PRDM16, PRELID2, PREPL, PRICKLE1, PRKACA, PRKAG2, PRKCD, PRKCI, PRKG1, PRKRA, PROSER2, PROSER3, PRP4K, PRPF19, PRPF39, PRR14, PRR15L, PRRC1, PRRG2, PRTG, PSMA1, PSMA2, PSMD5, PTCH1, PTCHD1, PTGR3, PTK6, PTK7, PTMS, PTPDC1, PTPMT1, PTPN12, PTPN13, PTPRE, PTPRG, PTRHD1, PUM1, PUM2, PURA, PURB, PUS10, PUS7, PXMP2, PXMP4, PXYLP1, PYGB, PYGO2, QKI, QRICH1, QSER1, QSOX1, R3HDM1, RAB11FIP2, RAB13, RAB14, RAB15, RAB21, RAB27B, RAB28, RAB2B, RAB40C, RAB5B, RABEP1, RABGAP1L, RABGEF1, RAD1, RAD21, RAD51C, RAD51D, RAD52, RAI14, RALGAPA1, RALGAPB, RAMACL, RAMP1, RANBP9, RAP1GAP, RAPGEF5, RB1, RBAK, RBBP6, RBBP9, RBL2, RBM12, RBM12B, RBM19, RBM26, RBM27, RBM28, RBM3, RBM4, RBM41, RBM7, RBMS2, RBPMS, RBSN, RC3H1, RC3H2, RCOR1, RCOR3, RECQL5, REEP6, REL, REPS2, RETREG2, RETREG3, RFC1, RFC3, RFC5, RFNG, RFTN1, RFWD3, RFX1, RGL3, RGMA, RGP1, RGS16, RHOBTB2, RHOT1, RIC3, RICTOR, RIF1, RILPL1, RIN3, RIOK2, RMDN2, RMND5A, RNASE1, RNASEK, RNF103, RNF13, RNF145, RNF170, RNF175, RNF181, RNF207, RNF212, RNF214, RNF227, RNF26, RNF40, RNF44, RNMT, RNPC3, RNPEP, RNPEPL1, ROCK1, ROMO1, RORC, ROS1, RPA1, RPAP1, RPIA, RPL10, RPL11, RPL12, RPL13, RPL14, RPL18, RPL19, RPL23, RPL23A, RPL24, RPL26, RPL27, RPL27A, RPL28, RPL29, RPL30, RPL31, RPL32, RPL34, RPL35, RPL35A, RPL36, RPL37, RPL37A, RPL38, RPL39, RPL41, RPL7A, RPLP1, RPLP2, RPP14, RPP25L, RPRD1A, RPRD2, RPS11, RPS12, RPS13, RPS14, RPS15, RPS15A, RPS16, RPS18, RPS19, RPS19BP1, RPS2, RPS20, RPS21, RPS23, RPS24, RPS27, RPS28, RPS29, RPS3, RPS4Y1, RPS5, RPS6KA2, RPS6KA3, RPS8, RPSA2, RPUSD1, RPUSD2, RRAS, RRAS2, RREB1, RSBN1, RSBN1L, RTL6, RUFY3, RXRA, S100A13, S100A14, S100PBP, SACM1L, SAFB, SAMD10, SAR1B, SAT2, SATB1, SCAF1, SCAF11, SCAF8, SCAI, SCAPER, SCD, SCFD2, SCGB3A2, SCML1, SCNN1A, SCOC, SCUBE2, SCYL1, SCYL2, SEC14L2, SEC14L6, SEC16A, SEC24C, SEC31A, SEC31B, SEC62, SEC63, SECISBP2L, SEL1L3, SELENBP1, SELENON, SELENOP, SEMA4A, SEMA4D, SENP7, SERF2, SERP1, SESN3, SETD3, SETDB1, SF3A1, SFI1, SFTPA1, SFTPA2, SFTPB, SFTPC, SFTPD, SFXN2, SGMS1, SGSM2, SH2B1, SH3GL1, SH3GLB2, SH3KBP1, SHC3, SHQ1, SHROOM4, SIAE, SIAH1, SIAH2, SIDT2, SIMC1, SIPA1L1, SIRT1, SIRT3, SIRT6, SLAIN2, SLC12A2, SLC12A6, SLC15A2, SLC15A4, SLC16A10, SLC19A1, SLC1A2, SLC22A17, SLC22A3, SLC22A31, SLC25A20, SLC25A22, SLC25A23, SLC25A36, SLC25A43, SLC26A9, SLC27A5, SLC2A4RG, SLC30A5, SLC33A1, SLC34A2, SLC35A1, SLC35A5, SLC35G1, SLC38A10, SLC38A7, SLC38A9, SLC39A8, SLC44A1, SLC46A2, SLC48A1, SLC4A2, SLC4A5, SLC4A8, SLC60A1, SLC60A2, SLC66A3, SLC68A1, SLC71A2, SLIT2, SLK, SLPI, SLU7, SMAD5, SMAD9, SMAGP, SMARCA1, SMARCA4, SMARCA5, SMC4, SMG6, SMIM1, SMIM26, SMPDL3B, SMURF2, SNED1, SNF8, SNIP1, SNRNP200, SNRPA, SNRPD2, SNRPE, SNRPF, SNTB2, SNX12, SNX13, SNX18, SNX25, SNX27, SNX30, SNX5, SOCS5, SON, SORCS2, SOS2, SOX13, SOX6, SP1, SPAG9, SPAST, SPATA6, SPG11, SPIDR, SPIN1, SPIRE1, SPIRE2, SPMIP8, SPRED1, SPRED2, SPRY2, SPRY4, SPSB2, SPTSSA, SQLE, SRBD1, SRD5A1, SREBF1, SREBF2, SRF, SRRM2, SSBP3, SSH2, SSRP1, ST3GAL5, ST3GAL6, ST6GALNAC3, ST7, STAG2, STAMBP, STARD10, STARD13, STAT2, STAU2, STEAP4, STK11, STK17B, STMP1, STRBP, STRN4, STX16, STX4, STX5, STXBP2, SUFU, SULT1A2, SUPT20H, SUSD1, SUSD2, SUSD3, SUZ12, SVIL, SYBU, SYCP3, SYNE2, SYNE4, SYNPO, SYPL1, TAB3, TADA1, TADA2B, TAF1, TAF2, TAF3, TAF6, TAF9B, TANGO2, TANGO6, TAOK2, TAOK3, TAPT1, TARS3, TBC1D20, TBC1D23, TBC1D4, TBC1D5, TBCEL, TBL1XR1, TCEA1, TCF7L1, TCF7L2, TCIRG1, TDG, TEF, TENT4A, TENT5A, TENT5C, TET3, TEX10, TEX2, TFAP2B, TFCP2, TFCP2L1, TFDP2, TFEB, TGFBR2, TGIF2, THAP1, THAP4, THBS4, THEM4, THOC1, THSD7A, THUMPD2, TIA1, TIAL1, TIMM10, TIMM8B, TLCD1, TLCD4, TLE1, TLR2, TLR3, TM7SF2, TM7SF3, TM9SF3, TMED2, TMED5, TMED7, TMED8, TMEM108, TMEM125, TMEM150A, TMEM154, TMEM164, TMEM167B, TMEM192, TMEM209, TMEM238, TMEM243, TMEM245, TMEM258, TMEM260, TMEM268, TMEM41B, TMEM54, TMEM63A, TMEM63B, TMEM64, TMEM65, TMEM87A, TMEM8B, TMEM91, TMEM97, TMPO, TMSB4X, TMT1B, TMUB1, TNFSF15, TNIK, TNKS2, TNPO1, TNRC18, TOB1, TOB2, TOM1, TOMM20, TOMM7, TOP1MT, TOP2B, TOPORS, TOR4A, TOX, TP53I11, TP53INP1, TPD52, TPPP, TPT1, TRAK2, TRANK1, TRAPPC1, TRAPPC6B, TRDMT1, TRIM24, TRIM25, TRIM35, TRIM44, TRIM5, TRIM56, TRIM71, TRIOBP, TRIQK, TRMT13, TRMT1L, TRMT2A, TRMT5, TRPC4AP, TSHZ1, TSNAX, TSPAN7, TSTD1, TTC17, TTC19, TTC3, TTC31, TTC6, TUBGCP4, TUG1, TUSC2, TUT1, TXNDC11, TXNDC16, TXNDC17, TXNIP, TYMS, TYSND1, TYW3, UBAP2L, UBE2E1, UBE2G2, UBE2H, UBE3A, UBFD1, UBL4A, UBL5, UBLCP1, UBQLN2, UBR1, UBR3, UBTD1, UBTF, UBXN2A, UBXN7, UBXN8, UCHL5, UHMK1, UHRF2, ULK1, ULK3, UMAD1, UNC13B, UPF1, UPF2, UQCC3, UQCC5, UQCR10, UQCRB, UQCRH, UQCRHL, UQCRQ, URGCP, USF2, USO1, USP13, USP16, USP20, USP24, USP25, USP27X, USP3, USP34, USP44, USP47, USP54, USP6NL, USP7, USP8, USP9X, UTP14C, UTRN, UTY, UVRAG, UVSSA, UXS1, VAC14, VAMP5, VAMP8, VCPIP1, VDR, VEPH1, VEZT, VIM, VIRMA, VKORC1, VKORC1L1, VPS13C, VPS16, VPS35L, VPS39, VPS41, VPS45, VPS4B, VPS50, VPS51, VPS54, VSIG10, VSIG2, WAC, WASHC1, WASL, WBP11, WBP4, WDFY3, WDR11, WDR44, WDR82, WHAMM, WIPF2, WNK1, WNT5A, WNT7B, WSB1, WTIP, WWC2, WWC3, WWP1, WWTR1, XAGE2, XPNPEP3, XRCC1, XYLT2, YAE1, YLPM1, YPEL2, YPEL3, YY1, ZBED3, ZBTB16, ZBTB18, ZBTB20, ZBTB35, ZBTB42, ZBTB43, ZC3H13, ZC3H3, ZC3H6, ZC3H7A, ZCCHC14, ZDHHC16, ZDHHC17, ZDHHC2, ZDHHC20, ZDHHC21, ZER1, ZFAND2B, ZFAND5, ZFHX3, ZFP90, ZFX, ZFY, ZFYVE16, ZKSCAN3, ZMAT2, ZMAT5, ZMIZ2, ZMYM3, ZMYND8, ZNF101, ZNF12, ZNF136, ZNF141, ZNF148, ZNF160, ZNF185, ZNF200, ZNF205, ZNF212, ZNF219, ZNF224, ZNF236, ZNF254, ZNF268, ZNF276, ZNF28, ZNF281, ZNF282, ZNF324, ZNF358, ZNF385B, ZNF415, ZNF429, ZNF431, ZNF438, ZNF439, ZNF444, ZNF445, ZNF451, ZNF461, ZNF462, ZNF480, ZNF486, ZNF493, ZNF511, ZNF514, ZNF526, ZNF554, ZNF568, ZNF579, ZNF585B, ZNF595, ZNF600, ZNF608, ZNF618, ZNF638, ZNF641, ZNF652, ZNF654, ZNF662, ZNF664, ZNF677, ZNF682, ZNF687, ZNF692, ZNF701, ZNF704, ZNF714, ZNF721, ZNF747, ZNF750, ZNF768, ZNF778, ZNF787, ZNF791, ZNF814, ZNF862, ZNF90, ZNRF3, ZRANB1, ZRANB2, ZSCAN18, ZSCAN30, ZSWIM5, ZSWIM8
Column: NIHMS1624031-supplement-1624031_Supp_Tab4.xlsx-Cluster_15_SS-Signaling_Alveolar_Epithelial_Type_2
Caption: SCN7A and glutamate receptor GRIA1 suggest alveolar fibroblasts are excitable cells with glutamatergic input (**Supplementary Table 4**)

Genes (288): A2M, AAK1, ABI3BP, ADAM15, ADAMTS1, ADIPOR2, AGRN, AIF1L, ALDH2, APOA1, ARC, ARGLU1, ARHGAP4, ARHGDIB, ARID5A, ARL6IP1, ASRGL1, ATOH8, ATP13A3, ATP1A1, AZIN1, BIRC3, BMX, BST2, C1orf21, CALCRL, CAMK1, CAVIN3, CCDC68, CD320, CD58, CD93, CDC42EP3, CFAP36, CFB, CKB, CLDN10, CLEC14A, CLEC3B, CLIC3, CNDP2, CPAMD8, CRIP2, CSF3, CSRP2, CTDSPL, CTNNAL1, CTSC, CTTNBP2NL, CXCL1, CXCL12, CXCL2, CXCL3, CXCL8, CYP1B1, CYSTM1, CYYR1, DAB2IP, DDIT4, DEPP1, DICER1, DIPK1B, DKK2, DOCK9, ECE1, EDN1, EFNB2, EGR1, ELN, EMP1, ENG, ENPP2, ENTPD1, EPS8, EVA1C, EVL, EXOC6, F2R, F8, FAM107A, FBLIM1, FBLN2, FBLN5, FES, FGF18, FLNA, FLNB, FN1, FNBP1, FSTL1, FURIN, GARRE1, GATA6, GCHFR, GFOD1, GIMAP1, GIMAP4, GIMAP7, GIMAP8, GIPC2, GJA4, GJA5, GLUL, GPX3, HERPUD1, HES4, HEY1, HIF1A, HIP1, HMOX2, HRH1, HS6ST1, HSD17B12, HSPG2, ID1, ID2, ID3, IDO1, IER3, IFI44L, IFI6, IFITM1, IFNAR2, IGFBP3, IGFBP4, IL11RA, IL13RA1, IL15RA, IL33, IL6, ITGB4, ITPR2, ITSN2, JAM2, KAZALD1, KCNMB4, KCTD12, KLF4, LDB2, LIFR, LIMA1, LIMK2, LIMS2, LPCAT2, LRRC32, LTA4H, LTBP1, LTBP4, LTC4S, LYPD2, MALL, MAST4, MATN2, MDK, MECOM, MED24, MEIS2, MGP, MLLT1, MMP28, MMRN2, MRPS18A, MSX1, MT1A, MT1E, MT1M, MT1X, MT2A, MTRF1L, MX1, MYCBP2, MYLIP, NDRG4, NDUFC2, NFIB, NFYB, NOS1, NPDC1, NPR3, NRN1, NUDT14, OAZ2, OCIAD2, OCLN, PALLD, PALMD, PAPSS2, PCSK5, PDCD4, PDK4, PEMT, PFN2, PGRMC2, PHACTR2, PIK3C2B, PIK3R3, PIR, PLA2G5, PLAC9, PLCG2, PLEKHF2, PLK2, PLLP, PLPP1, PLSCR4, PLTP, PLXDC2, PNMT, PNRC1, POLE4, PPA1, PPP1R14A, PPP2R2A, PRDX2, PRKX, PROCR, PROS1, PSIP1, PTGIS, PTPRB, PTPRR, QSOX1, RALB, RASGEF1B, RASL10A, RCN1, RNASE1, RND1, RND3, RNF144B, RPGR, RUNX1T1, S1PR1, SEC11C, SELP, SEMA3G, SERPINE2, SHE, SHROOM1, SLC15A3, SLC44A2, SLC7A2, SMAD6, SMAD7, SOCS1, SOCS2, SOX17, SOX4, SRGN, SRP14, SRPK2, SRPX, SSTR1, STARD3, STMN1, SULF1, SULF2, TACC1, TCEAL9, TES, TFPI, TGM2, THSD7A, TIPARP, TM4SF1, TM6SF1, TMEM100, TMEM120A, TMEM245, TMEM273, TMSB10, TMTC1, TNFRSF1B, TNFSF10, TOX2, TRABD2A, TSC22D3, TSPAN2, TSPAN6, TSPAN7, TTC28, TUSC3, TXNIP, VCAM1, VEGFA, YBX3, ZFAND5, ZNF503
Column: NIHMS1624031-supplement-1624031_Supp_Tab4.xlsx-Cluster_16-Artery
Caption: SCN7A and glutamate receptor GRIA1 suggest alveolar fibroblasts are excitable cells with glutamatergic input (**Supplementary Table 4**)

Genes (268): ABCG2, ABI3BP, ABLIM1, ACKR1, ACTN1, ADAM15, ADAMTS4, ADAMTS9, ADGRG6, AFAP1, AFF1, ALCAM, ANGPTL4, APLP2, ASRGL1, ASS1, BDKRB2, BIRC3, BMERB1, BMPR2, C1QTNF1, C1R, C1S, C7, CADM3, CALCRL, CALML4, CCDC71L, CCL15, CCL2, CCL23, CCN2, CD109, CD14, CD59, CD81, CD93, CEBPD, CEMIP2, CFB, CFI, CHSY1, CITED4, CLEC3B, CLIP1, CLU, CMIP, CNKSR3, CPD, CPE, CRIM1, CSF2RB, CSF3, CSRP2, CTNNAL1, CXCL2, CXCL3, CYP1B1, DAAM1, DKK3, DLC1, DNASE1L3, DPYSL2, DUSP23, DUSP4, DUSP5, ECE1, EGR1, EHBP1L1, EHD4, ENTPD1, ENY2, EPB41L4A, ERRFI1, EVA1C, F2R, FAM107A, FAM110D, FAM167B, FCN3, FGL2, FJX1, FKBP5, FLNA, FLNB, FLT1, FNDC3B, FNIP2, FOXC1, FOXP1, FSTL3, FTH1, GADD45A, GATA6, GLUL, GNB4, GNG5, GPX3, GRAMD1A, GSN, HDAC9, HEG1, HIF1A, HILPDA, HIPK2, HIPK3, HRCT1, HSPG2, HYAL2, ICAM1, ID2, IER3, IFITM1, IGFBP2, IGFBP7, IL1R1, IL33, IL4R, IL6, IL6ST, ITGAV, ITGB4, ITPKC, ITPR1, ITPR2, JAM2, KCTD12, KLF9, LCN6, LEPR, LHX6, LIFR, LIMCH1, LIMS2, LITAF, LMCD1, LRG1, LRP5, LRRC1, LTBP1, LTC4S, LXN, LYST, LYVE1, MAP3K6, MATN2, MCAM, MED24, MGP, MMP28, MMRN1, MRTFB, MT1A, MT1E, MT1M, MT1X, MT2A, MYCBP2, MYH11, NAMPT, NCOA7, NDRG1, NEURL1B, NFE2L1, NFKBIA, NFKBIZ, NKTR, NNMT, NOS1, NPC2, NPDC1, NQO1, NR2F2, NRGN, NUAK1, OSMR, PBX1, PCDH17, PDK4, PDLIM4, PDLIM5, PIK3C2A, PLA1A, PLAC9, PLAT, PLCXD3, PLK2, PLPP3, PNRC1, PPDPF, PRCP, PRSS23, PTGDS, PTGIS, PTGS1, PTPRB, PVR, RAB8B, RALGAPA2, RAMP3, RASA4, RBP5, RELL1, RGS5, RHOU, RNASE1, RPGR, RSPO3, RUNX1T1, SAMD5, SAT1, SBNO2, SCN1B, SELE, SELP, SEPTIN6, SHROOM4, SLC39A14, SLC6A4, SLCO2A1, SMAD9, SNCA, SNTB2, SOD2, SORBS2, SOX7, SPIN4, SPNS2, SRGN, SRPX, SSH1, SYT15, TACC1, TAGLN, TAMALIN, TCF7L2, TCN2, TEK, TGM2, THBD, TIMP1, TIMP3, TLNRD1, TLR4, TMEM176A, TMEM176B, TMEM273, TMSB4X, TMT1A, TMTC1, TNFAIP2, TNFAIP3, TNFRSF11B, TNFRSF1A, TOMM5, TPD52L1, TPT1, TSPAN6, UBD, UGCG, UPP1, VCAM1, VEGFC, VWF, WWTR1, XBP1, ZC3H12A, ZFAND5
Column: NIHMS1624031-supplement-1624031_Supp_Tab4.xlsx-Cluster_17-Vein
Caption: SCN7A and glutamate receptor GRIA1 suggest alveolar fibroblasts are excitable cells with glutamatergic input (**Supplementary Table 4**)

Paper: PMC7704697 (part 8 of 30)
